Paper: PMC11202702
Source: Rummagene, which extracts columns of genes from supplementary tables. Genes are given as human symbols even where the study used another organism, and not in the table's order.

Column: cimb-46-00337.nxml-Table_1-Gene
Genes (9): ADCY5 DRD2 GAMT GCDH HTT JPH3 OPA3 PANK2 TBP

Column: cimb-46-00337.nxml-Table_2-Gene
Genes (11): ATP1A3 ATP8A2 FOXG1 FRRS1L GNAO1 GRIA2 GRIA3 GRIN1 GRIN2D SYT1 UNC13A
